Gene lists read by software from the paper's tables and supplementary files (Rummagene). Names were converted to human gene symbols, whatever the organism studied; row order is not kept.

Genes (202): ACKR1, ACKR2, ACKR3, ACKR5, ADCYAP1R1, ADGRA1, ADGRA3, ADGRD1, ADGRE1, ADGRE5, ADGRF1, ADGRF4, ADGRG1, ADGRG2, ADGRG5, ADGRG6, ADGRL1, ADGRL3, ADGRL4, ADGRV1, ADORA1, ADORA2A, ADRA1A, ADRA2B, ADRB1, ADRB3, AGTR1, APLNR, AVPR1B, BDKRB1, BDKRB2, C3AR1, C5AR1, C5AR2, CALCRL, CASR, CCR10, CCR2, CCR3, CCR4, CCR6, CCR7, CCR8, CCR9, CCRL2, CELSR3, CHRM1, CHRM2, CHRM3, CHRM4, CMKLR1, CNR1, CNR2, CRHR1, CX3CR1, CXCR1, CXCR2, CXCR3, CXCR5, CYSLTR1, CYSLTR2, DRD2, DRD5, EDNRA, EDNRB, F2R, F2RL1, FFAR2, FFAR3, FPR1, FPR2, FZD1, FZD2, FZD3, FZD4, FZD5, FZD6, FZD7, FZD8, GABBR1, GABBR2, GALR2, GIPR, GLP2R, GNRHR, GPBAR1, GPER1, GPR132, GPR143, GPR15, GPR153, GPR158, GPR160, GPR161, GPR162, GPR17, GPR171, GPR174, GPR176, GPR18, GPR183, GPR26, GPR27, GPR34, GPR37, GPR37L1, GPR39, GPR4, GPR50, GPR61, GPR63, GPR65, GPR82, GPR84, GPRC5A, GPRC5B, GPRC5C, GPRC5D, GRM1, GRM2, GRM4, GRM6, HCAR2, HCAR3, HCRTR1, HCRTR2, HRH1, HRH2, HTR1A, HTR1B, HTR1E, HTR2A, HTR2B, HTR4, HTR5A, HTR6, HTR7, KISS1R, LGR4, LGR5, LGR6, LPAR2, LPAR5, LPAR6, LTB4R, MAS1, MC2R, MC3R, MC4R, MC5R, MRGPRF, MRGPRX2, MTNR1B, NMUR1, NMUR2, NPY4R, OPN1SW, OPN3, OPN4, OPN5, OPRD1, OPRK1, OPRM1, OR51E1, OXER1, P2RY1, P2RY10, P2RY11, P2RY12, P2RY13, P2RY14, P2RY2, P2RY6, P2RY8, PRLHR, PTAFR, PTGDR, PTGDR2, PTGER3, PTGER4, PTH1R, PTH2R, QRFPR, RHO, RXFP1, S1PR1, S1PR2, S1PR5, SCTR, SMO, SSTR1, SSTR2, SSTR3, TAAR1, TACR1, TAS1R1, TAS1R3, TAS2R38, TRHR, TSHR, VIPR1, VIPR2
Column: 41467_2026_79528_MOESM3_ESM.xlsx-HPA_GPCRs_in_duodenum_tissue-Gene; 41467_2026_79528_MOESM3_ESM.xlsx-HPA_GPCRs_in_duodenum_tissue-Ensembl

Genes (201): ACKR1, ACKR2, ACKR3, ACKR5, ADCYAP1R1, ADGRA1, ADGRA3, ADGRD1, ADGRE1, ADGRE5, ADGRF1, ADGRF4, ADGRG1, ADGRG2, ADGRG5, ADGRG6, ADGRL1, ADGRL3, ADGRL4, ADGRV1, ADORA1, ADORA2A, ADRA1A, ADRA2B, ADRB1, ADRB3, AGTR1, APLNR, AVPR1B, BDKRB1, BDKRB2, C3AR1, C5AR1, C5AR2, CALCRL, CASR, CCR10, CCR2, CCR3, CCR4, CCR6, CCR7, CCR8, CCR9, CCRL2, CELSR3, CHRM1, CHRM2, CHRM3, CHRM4, CMKLR1, CNR1, CNR2, CRHR1, CX3CR1, CXCR1, CXCR2, CXCR3, CXCR5, CYSLTR1, CYSLTR2, DRD2, DRD5, EDNRA, EDNRB, F2R, F2RL1, FFAR2, FFAR3, FPR1, FPR2, FZD1, FZD2, FZD3, FZD4, FZD5, FZD6, FZD7, FZD8, GABBR1, GABBR2, GALR2, GIPR, GLP2R, GNRHR, GPBAR1, GPER1, GPR132, GPR143, GPR15, GPR153, GPR158, GPR160, GPR161, GPR162, GPR17, GPR171, GPR174, GPR176, GPR18, GPR183, GPR26, GPR27, GPR34, GPR37, GPR37L1, GPR39, GPR4, GPR50, GPR61, GPR63, GPR65, GPR82, GPR84, GPRC5A, GPRC5B, GPRC5C, GPRC5D, GRM1, GRM2, GRM4, GRM6, HCAR2, HCAR3, HCRTR1, HCRTR2, HRH1, HRH2, HTR1A, HTR1B, HTR1E, HTR2A, HTR2B, HTR4, HTR5A, HTR6, HTR7, KISS1R, LGR4, LGR5, LGR6, LPAR2, LPAR5, LPAR6, LTB4R, MAS1, MC2R, MC3R, MC4R, MC5R, MRGPRF, MRGPRX2, MTNR1B, NMUR1, NMUR2, NPY4R, OPN1SW, OPN3, OPN4, OPN5, OPRD1, OPRK1, OR51E1, OXER1, P2RY1, P2RY10, P2RY11, P2RY12, P2RY13, P2RY14, P2RY2, P2RY6, P2RY8, PRLHR, PTAFR, PTGDR, PTGDR2, PTGER3, PTGER4, PTH1R, PTH2R, QRFPR, RHO, RXFP1, S1PR1, S1PR2, S1PR5, SCTR, SMO, SSTR1, SSTR2, SSTR3, TAAR1, TACR1, TAS1R1, TAS1R3, TAS2R38, TRHR, TSHR, VIPR1, VIPR2
Column: 41467_2026_79528_MOESM3_ESM.xlsx-HPA_GPCRs_in_smallintestine_tis-Gene; 41467_2026_79528_MOESM3_ESM.xlsx-HPA_GPCRs_in_smallintestine_tis-Ensembl

Genes (28): ADORA1, ADORA2A, ADRB1, APLNR, AVPR1B, BDKRB1, BDKRB2, CHRM1, CHRM3, CHRM4, CNR1, DRD2, DRD5, GNAT3, GPBAR1, HRH1, HRH2, HRH3, HTR1A, HTR2A, HTR4, HTR6, LPAR2, MTNR1B, OPRM1, P2RY1, P2RY11, TAS2R14
Column: 41467_2026_79528_MOESM4_ESM.xlsx-SupplData2_updated-GeneB

Paper: PMC13769768
